Paper: PMC11958696
Source: Rummagene, which extracts columns of genes from supplementary tables. Genes are given as human symbols even where the study used another organism, and not in the table's order.

Column: 41467_2025_Article_57457.nxml-Table_1-Nearest_protein-coding_gene; 41467_2025_57457_MOESM1_ESM.pdf-1-Nearest; 41467_2025_57457_MOESM3_ESM.xlsx-Associations_sign_SNPs-Unnamed_6
Genes (25): ADAMTS7 APOE ASTN2 BMP1 CDKN2B COL4A1 COL4A2 CXCL12 EDNRA FOXL1 HDAC9 HLA-DRA IBTK IGF2BP1 KANK2 LEPR LPA MIA3 MRPL15 MRPS6 MYLK4 PHACTR1 PLG TMEM170A TRIB1

Column: 41467_2025_57457_MOESM1_ESM.pdf-1-Gene_s
Genes (15): ADAMTS7 APOE ASTN2 BMP1 COL4A1 COL4A2 DMRTA1 EDNRA HDAC9 IGF2BP1 KANK2 LEPR LPA MIA3 PHACTR1

Column: 41467_2025_57457_MOESM1_ESM.pdf-1-Open
Genes (24): ADAMTS7 APOE ATP5MC1 BMP1 CDKN2A CDKN2B CFDP1 COL4A1 COL4A2 CXCL12 EDNRA HLA-DRB5 LEPR MIA3 MRPS6 MTHFSD MYLK4 PHACTR1 PLG SLC22A3 TENT5A TRIB1 TRIM32 TWIST1
